Paper: PMC5548050
Gene lists read by software from the paper's tables and supplementary files (Rummagene). Names were converted to human gene symbols, whatever the organism studied; row order is not kept.

Column: mmr-16-03-2397.nxml--Gene
Caption: Ontology categories was also identified by pooling in a unique list all 63 genes (**Table IX**)  A list of all 63 genes identified for the 10 specific tissues and organs presented in Tables IV–VIIACTG1AMZ2AP2M1C14orf166CNIH1CRELD2ECHS1EEF1GEIF4A3EPCAMFAM96AFAM96BFIS1GABARAPGABARAPL2GANABGPX1GSTO1GTF3AHDGFHEBP1HEBP2HIST1H2BKIFI27JTBLAMTOR5MBMIFMRFAP1MRPS24NDUFA3NDUFB1NDUFB11NDUFB4NDUFS3NELFCDNOP10PGAM1POLR2HPOLR2IPOMPPRDX1PSMC1RBX1RNASEKRNF181RPL41RPL6RPL8RPLP0RPS18RPS25RPS27RPS29RPSARRAGASLC25A3SNRPD2SOD1TBCBTERF2IPTMEM147TUBA1B
Genes (63): ACTG1, AMZ2, AP2M1, CIAO2A, CIAO2B, CNIH1, CRELD2, ECHS1, EEF1G, EIF4A3, EPCAM, FIS1, GABARAP, GABARAPL2, GANAB, GPX1, GSTO1, GTF3A, H2BC12, HDGF, HEBP1, HEBP2, IFI27, JTB, LAMTOR5, MB, MIF, MRFAP1, MRPS24, NDUFA3, NDUFB1, NDUFB11, NDUFB4, NDUFS3, NELFCD, NOP10, PGAM1, POLR2H, POLR2I, POMP, PRDX1, PSMC1, RBX1, RNASEK, RNF181, RPL41, RPL6, RPL8, RPLP0, RPS18, RPS25, RPS27, RPS29, RPSA, RRAGA, RTRAF, SLC25A3, SNRPD2, SOD1, TBCB, TERF2IP, TMEM147, TUBA1B

Column: mmr-16-03-2397.nxml--Unnamed_1
Genes (15): ACTG1, AP2M1, CIAO2B, MIF, NELFCD, PSMC1, RNF181, RPL41, RPL8, RPS18, RPS27, TBCB, TERF2IP, TMEM147, TUBA1B

Column: mmr-16-03-2397.nxml--Gene_symbol
Genes (68): ACTG1, AMZ2, AP2M1, CIAO2A, CIAO2B, CNIH1, CRELD2, ECHS1, EEF1G, EIF4A3, EPCAM, FIS1, GABARAP, GABARAPL2, GANAB, GPX1, GSTO1, GTF3A, H2BC12, HDGF, HEBP1, HEBP2, IFI27, JTB, LAMTOR5, MB, MIF, MRFAP1, MRPL18, MRPS24, NDUFA3, NDUFB1, NDUFB11, NDUFB4, NDUFS3, NELFCD, NOP10, PGAM1, POLR2H, POLR2I, POM121C, POMP, PRDX1, PSMC1, RBX1, RNASEK, RNF181, RPL41, RPL6, RPL8, RPLP0, RPS18, RPS25, RPS27, RPS29, RPSA, RRAGA, RTRAF, SLC25A3, SNRPD2, SOD1, TBCB, TERF2IP, TMEM147, TOMM5, TPT1, TUBA1B, YTHDF1
